Paper: PMC9911526
Source: Rummagene, which extracts columns of genes from supplementary tables. Genes are given as human symbols even where the study used another organism, and not in the table's order.

Column: Table_1.xlsx-Table_S1-Unnamed_3
Caption: the differentially regulated plasma factors depending on COVID-19 disease severity, 350 plasma factors ( **Supplementary Table S1**)  Click here for additional data file
Genes (313): EGF, MET, BDNF, CCL17, SFTPD, IFNL3, LGALS3, MMP10, PDGFB, TNFRSF11B, IGFBP7, MCAM, MUC16, IGFBP1, CCL3, UCHL1, FLT1, LBP, CFC1, COL4A1, CSF1, PRTN3, PLA2G7, CCL22, LGALS9, TGFA, PDGFC, MDK, VCAM1, CCL28, RETN, SELP, CCL19, IL1B, FN1, CCL4, STC1, FSTL3, ALDH1A1, S100B, AGRP, IL31, CXCL14, TNFSF10, IL10, PECAM1, FSTL1, CCL2, MFGE8, TNFSF13, GZMA, SERPINC1, IL1R2, MMP1, AHSG, CD276, LTF, ADIPOQ, LCN2, KITLG, XCL1, S100A8, CXCL6, IGFBP6, KLK3, CDH2, SNCA, CRP, CALB1, AMBP, SERPINA12, GDNF, MMP12, CFP, REN, IL11, SPP1, THPO, FAP, NAMPT, PDGFD, CEACAM1, PDGFA, FASLG, PRL, ESM1, KIT, IL2RA, IFNB1, EPHA2, CCL13, ADAMTS13, PF4, GPNMB, TNFSF13B, ALCAM, ANG, HGF, TSLP, S100A9, TIMP1, IGFBP3, PTX3, IL1A, C5, CA9, RLN2, IL15, ANGPTL3, SERPINA7, PPBP, CXCL13, LGALS3BP, OTOR, TNFRSF10B, CXCL11, IL25, CD40, SERPINF1, CCL23, MUC1, ROBO4, SOST, B2M, TGFB2, ULBP1, HTRA2, TFRC, MMP13, IL36B, MICA, CXCL2, IL17A, IL21, SERPINB3, IFNA1, IL18, IL2, LEPR, ENPP2, AGER, FLT3LG, CXCL1, CCL5, MSLN, IL5, IL6R, FGF1, GH1, REG3A, IL23A, CST3, ELANE, CHI3L1, BMP7, PROS1, CD44, KLK5, SELE, VWF, CCL15, ERBB2, CCL27, IL1RN, CNTN1, NECTIN4, NRP1, SDC1, MPO, KLK6, GAS6, DPP4, SERPINE1, MST1, TFPI, VEGFA, TNFRSF9, NCAM1, LRG1, FGF2, TFF3, PLAUR, ENO2, CXCL8, PARK7, CXCL16, IL27, TNC, CD163, DKK1, SHBG, LGALS1, CD27, CCL25, IL6ST, MMP7, PLAU, CXCL5, FCER2, CCL11, FURIN, NAGLU, CD40LG, SPARC, CX3CL1, IL16, IL7, BSG, IFNGR1, GDF15, CCL18, CXCL12, CCL14, EPCAM, MMP2, NPHS1, ANGPT2, MMP8, IL4R, IFNL2, CXCL9, CD14, CLEC11A, TK1, INSC, CCL24, UMOD, MMP9, POSTN, IL34, SELL, MBL2, CXCL10, IL3, IGFBP2, PCSK9, RAET1E, ANGPT1, GDF2, CSF2, COL1A1, SDC4, MMP3, AFP, PROC, IL6, IFNG, TNF, CCL26, BMP10, IGFBP4, TEK, CD274, MADCAM1, CCL7, POMC, SERPINA4, MB, IL33R, SERPINA10, TNFSF11, LEP, THBS2, SCGB1A1, TNFRSF8, GZMB, IL1R1, MIA, ERBB3, TNFRSF1B, MAPT, CCL20, IL19, AOC3, TGFB3, IL13, LTA, TNFRSF25, OSM, LUM, APP, NTF4, CEACAM5, FABP4, TNFSF14, ESAM, CCL1, SLPI, VEGFC, CTSS, TNFRSF17, TREM1, CCL21, HBEGF, CCL8, NGF, ACAN, F3, THBD, ENG, ICAM1, KDR, TNFRSF13B, MIF, FLT4, LIF, CSF3, TNFRSF10C, NRG1, ITIH4, TGFB1, C2, IL33

Column: Table_1.xlsx-Table_S2-Unnamed_2
Caption: the differentially regulated plasma factors depending on COVID-19 disease severity, 350 plasma factors ( **Supplementary Table S1**)  Click here for additional data file
Genes (312): ALDH1A1, SLPI, FAP, SERPINE1, IFNA1, GH1, PCSK9, TNFRSF1B, LTF, CCL26, C5, CXCL14, TNFRSF9, KLK6, HTRA2, PRTN3, CA9, THBD, REN, CXCL16, PLAUR, CCL11, KLK3, F3, AGER, LEPR, LBP, S100A9, TNFSF13B, IL1B, BMP10, CD40, CCL13, MDK, PLAU, TGFB3, MMP1, OTOR, RLN2, REG3A, CCL1, VWF, PDGFA, XCL1, HGF, CCL19, TNFSF10, MPO, MMP13, MMP7, TNC, S100A8, CCL3, SERPINB3, IL33, CFC1, SELP, FGF1, CCL28, FN1, POSTN, TNFRSF10B, SOST, FGF23, CXCL11, IFNB1, FASLG, CD27, CD44, IGFBP4, CDH2, CXCL9, CCL27, CXCL10, TIMP1, DKK1, CCL4, MMP2, COL1A1, CEACAM5, TGFB1, FCER2, SERPINC1, MMP10, S100B, CCL8, IL5, SERPINA10, CST3, TNFRSF13B, CFP, PF4, POMC, ANGPTL3, ICAM1, SELE, NAMPT, NAGLU, PECAM1, CXCL2, TSLP, PDGFD, TGFB2, CCL14, IGFBP1, CNTN1, ENO2, GDF2, CCL24, IL15, IL33R, ALCAM, IL6ST, TFF3, LIF, LEP, MBL2, FGF2, GDF15, TREM1, BMP7, SELL, MB, LUM, SFTPD, MMP3, MSLN, INSC, ESM1, RAET1E, NECTIN4, SPP1, MFGE8, HBEGF, TEK, KLK5, CCL17, LRG1, IL25, ERBB3, CCL20, SHBG, IFNGR1, ADIPOQ, TK1, IL16, CXCL13, TNFRSF10C, ESAM, CSF3, ELANE, EPCAM, AHSG, PTX3, NCAM1, BSG, TFPI, VEGFA, IL6, ACAN, EGF, MADCAM1, TNFSF11, IL23A, CCL7, IGFBP7, ADAMTS13, CHI3L1, LGALS9, CCL25, IL3, IL31, ROBO4, CD40LG, IL11, MICA, THBS2, AOC3, IGFBP6, AMBP, IL36B, NPHS1, IL2RA, CCL23, GPNMB, IL4R, CCL5, KDR, ANGPT2, FLT4, IL10, THPO, PROC, PARK7, IL21, SERPINA4, TGFA, CD163, KIT, IFNL3, GAS6, MET, SERPINA7, IL17A, KITLG, CCL2, FURIN, AFP, EPHA2, CD276, IL4, SDC4, IL1RN, UMOD, B2M, TFRC, CXCL5, SDC1, GDNF, IFNL2, TNFRSF25, SERPINF1, FABP4, MIF, STC1, SNCA, NRG1, MUC16, IL13, LTA, CXCL12, ANG, IGFBP3, FLT3LG, DPP4, TNF, ERBB2, MAPT, PDGFB, CCL21, PRL, IL1R2, CXCL6, IFNG, COL4A1, CSF1, TNFSF13, LCN2, IL1A, CRP, GZMA, IGFBP2, TNFRSF17, MMP9, FSTL3, ANGPT1, CEACAM1, SCGB1A1, VEGFC, CALB1, ENG, CD14, CTSS, TNFRSF11B, MCAM, UCHL1, NRP1, TNFRSF8, FLT1, MUC1, PROS1, IL18, PPBP, OSM, IL6R, ULBP1, NTF4, MIA, CD274, SPARC, VCAM1, PLA2G7, LGALS3BP, MMP12, ENPP2, CCL18, AGRP, TNFSF14, ITIH4, CX3CL1, CXCL1, IL2, NGF, LGALS1, MST1, IL7, MMP8, IL19, LGALS3, CCL15, CXCL8, C2, SERPINA12, CLEC11A, BDNF, GZMB, CCL22, PDGFC, CSF2, FSTL1, IL1R1, RETN

Column: Table_1.xlsx-Table_S3-Unnamed_2
Caption: the differentially regulated plasma factors depending on COVID-19 disease severity, 350 plasma factors ( **Supplementary Table S1**)  Click here for additional data file
Genes (184): S100A9, LCN2, LUM, COL1A1, CCL3, NTF4, FASLG, CSF1, PDGFD, TNFSF11, CXCL13, IL25, CLEC11A, CCL23, THPO, TNFSF10, LBP, RETN, MICA, MB, MPO, CCL4, KLK6, TNFSF13, MMP12, TIMP1, ERBB2, C5, CCL2, HGF, TGFA, NECTIN4, MADCAM1, ANGPT1, IL23A, FLT3LG, CSF2, CNTN1, MMP7, CCL5, CCL24, SELP, TNFRSF13B, MUC1, LGALS3BP, GDF15, TNFSF14, EGF, MIA, CD40LG, IL1A, CCL22, CX3CL1, LIF, TNFRSF17, GZMB, CXCL6, NPHS1, IL1B, FGF2, FURIN, CD14, KITLG, IFNL3, SERPINC1, WFDC2, SELL, PLAU, DPP4, IL11, ERBB3, ADAMTS13, GPNMB, CD163, IFNG, PRL, CXCL10, AMBP, FLT1, CXCL1, CCL14, IL10, TNFRSF10B, SERPINA10, CFP, IL33, IL5, PLAUR, ICAM1, IL15, CEACAM1, BMP10, FABP4, LGALS3, F3, AHSG, IFNA1, MIF, LRG1, VWF, MBL2, ALDH1A1, FAP, SERPINB3, REG3A, THBD, IGFBP4, IFNB1, CXCL12, TSLP, ENPP2, PTX3, IL17A, CXCL5, SPP1, TNFSF13B, KIT, AOC3, CXCL9, CCL26, B2M, MMP13, CXCL2, SDC1, PDGFA, LGALS9, DKK1, CD274, IL4R, MMP3, MMP2, NRG1, SFTPD, IL6R, CXCL11, IL6, IL13, GZMA, IL31, C2, FCER2, IL3, PROC, IL7, MCAM, IGFBP1, IL18, MUC16, OSM, IL36B, BDNF, ANGPT2, IL2, TREM1, CCL11, PCSK9, CSF1R, A2M, CCL19, TGFB1, GH1, PROS1, VEGFA, IL1RN, IL33R, CSF3, ANGPTL3, MMP9, IL4, PECAM1, CHI3L1, TGFB2, FSTL3, THBS2, MMP8, PF4, TFF3, SERPINA4, CXCL8, TNF, IGFBP2, VCAM1, CCL18, LEP

Column: Table_1.xlsx-Table_S4-Unnamed_1
Caption: the differentially regulated plasma factors depending on COVID-19 disease severity, 350 plasma factors ( **Supplementary Table S1**)  Click here for additional data file
Genes (188): ANGPTL3, CD14, FCER2, GZMB, TNFSF10, OSM, CXCL1, MB, CXCL8, TIMP1, TNF, IL10, WFDC2, ICAM1, IL6R, CXCL5, PLAU, PCSK9, C5, TNFRSF10B, COL1A1, IL25, TNFSF13B, CCL5, SERPINC1, CSF2, IL5, CCL2, IL12B, TNFSF14, TSLP, NTF4, SERPINB3, CCL22, FURIN, MUC1, MUC16, IL1RN, NRG1, NPHS1, HGF, LCN2, PDGFA, CCL19, CD40LG, FGF2, BDNF, AMBP, GH1, CXCL2, SELP, CXCL6, S100A12, LUM, IFNG, FABP4, CFP, IL31, LGALS3, TGFB1, PF4, TNFSF11, MMP3, DPP4, CCL26, KLK6, TFF3, TGFA, IGFBP2, LIF, IL7, VWF, LRG1, CSF1R, CCL3, MPO, EGF, MMP13, IL33R, S100A9, CD274, LBP, VCAM1, PECAM1, GDF15, IL11, IL15, PRL, THPO, TGFB2, MMP2, LGALS9, CNTN1, MCAM, AOC3, MIF, MMP7, IL17A, CCL18, MBL2, CFD, THBD, IL36B, PTX3, SDC1, PLAUR, TNFSF13, DKK1, IL1B, MMP8, IL6, BMP10, IFNL3, TNFRSF17, C2, KITLG, ALDH1A1, IGFBP4, IL4, MICA, CCL23, CSF3, LGALS3BP, SERPINA4, CD163, CHI3L1, MMP12, MMP9, IL13, ANGPT2, SPP1, ERBB3, SFTPD, PDGFD, AHSG, IL1A, THBS2, FSTL3, CXCL11, ANGPT1, IL18, CLEC11A, ERBB2, CCL24, GPNMB, F3, FAP, NECTIN4, IL2, CXCL10, TNFRSF13B, GZMA, IL33, MIA, VEGFA, CXCL9, SERPINA10, IL23A, PROC, CCL14, IGFBP1, ESM1, TREM1, FLT1, IL4R, CCL4, IL12A, REG3A, CSF1, CEACAM1, FASLG, ADAMTS13, CCL11, B2M, C9, RETN, IFNB1, MADCAM1, CXCL13, IFNA1, CX3CL1, SELL, ENPP2, FLT3LG, IL3, PROS1, LEP, KIT

Column: Table_1.xlsx-Table_S5-Unnamed_1
Caption: the differentially regulated plasma factors depending on COVID-19 disease severity, 350 plasma factors ( **Supplementary Table S1**)  Click here for additional data file
Genes (184): GZMA, CXCL10, IL5, IGFBP2, SFTPD, ADAMTS13, CCL26, SELP, PF4, PDGFA, MADCAM1, C5, LUM, TNF, PRL, MMP12, IL10, FABP4, B2M, CCL23, SERPINA10, LGALS9, AMBP, FURIN, IGFBP1, CCL11, CCL5, MUC1, CCL19, CSF1, IL4, MMP8, LBP, KIT, CCL14, TIMP1, IFNB1, NRG1, IFNG, MPO, NTF4, PDGFD, IL7, FSTL3, TGFB2, MMP7, CXCL9, CHI3L1, ERBB3, CXCL5, MCAM, IL17A, TFF3, IL33R, CCL22, CSF1R, VCAM1, DPP4, CXCL11, MBL2, IL3, ANGPT2, IL6R, TNFRSF17, ANGPTL3, BDNF, TNFRSF13B, FCER2, SELL, IL1A, IL1RN, CXCL1, LIF, MUC16, CCL24, RETN, MMP13, ANGPT1, KLK6, PLAU, NPHS1, OSM, TNFSF11, TNFSF13, IL4R, IL13, CLEC11A, CD14, MB, PLAUR, IL36B, ESM1, VEGFA, CX3CL1, CXCL12, SDC1, CD40LG, F3, LGALS3, SERPINC1, IL6, SPP1, CXCL2, PTX3, IL1B, ALDH1A1, CXCL6, LEP, IL31, IL11, GDF15, AOC3, CFP, THPO, IL25, TNFSF10, FGF2, CXCL8, MMP3, GH1, FAP, AHSG, IL15, IFNL3, MIA, A2M, C2, MMP9, BMP10, CD274, NECTIN4, MMP2, CD163, GZMB, TREM1, CCL18, PCSK9, CCL2, CXCL13, IL2, LCN2, CCL4, IFNA1, LRG1, TGFB1, IGFBP4, PROS1, FASLG, PECAM1, TGFA, CCL3, EGF, ICAM1, LGALS3BP, ENPP2, VWF, DKK1, REG3A, CNTN1, MICA, GPNMB, PROC, CSF2, CEACAM1, TNFSF13B, MIF, COL1A1, THBD, KITLG, FLT3LG, FLT1, SERPINA4, IL23A, TNFRSF10B, S100A9, SERPINB3, IL33, TNFSF14, THBS2, IL18, CSF3, TSLP, HGF, ERBB2
